Gene lists read by software from the paper's tables and supplementary files (Rummagene). Names were converted to human gene symbols, whatever the organism studied; row order is not kept.

Genes (5): EPS15L1 WNT10B MAP3K20 TP63 DLX5
Column: main.nxml--Causative_gene
Caption: (MIM#225300), ZAK in split-foot malformation with mesoaxial polydactyly (SFMMP; MIM#616890), and EPS15L1 in SHFM8 (**Table 1**)  Genetic aberrations in 12 non-syndromic forms of SHFMDLX5, DLX6DLX5UnknownTP63WNT10BZAKEPS15L1

Genes (6): ESR1 E2F1 CEBPB MAFK FOXA1 MAFF
Column: mmc3.xlsx-A_TFBS_SV_X-Unnamed_6
Caption: gene SOX3 and TFBS located proximal of the SV (Figures 5A and S8, and **Table S2**)  Table S2. Overview of annotated human transcription factor binding sites affected by the SV

Genes (26): TP63 DUX4 TP53 EBF1 HNF4A CEBPA TFAP2C JUNB JUND FOXA1 MAFF FOXH1 STAT1 FOSL2 SOX2 SMARCA4 CTCF RBL2 STAT3 HNF4G MAFK JUN GATA3 FOS EGR1 CEBPB
Column: mmc3.xlsx-B_TFBS_SV_15-Unnamed_6
Caption: gene SOX3 and TFBS located proximal of the SV (Figures 5A and S8, and **Table S2**)  Table S2. Overview of annotated human transcription factor binding sites affected by the SV

Paper: PMC10196709
